Gene lists read by software from the paper's tables and supplementary files (Rummagene). Names were converted to human gene symbols, whatever the organism studied; row order is not kept.

Genes (10): ACE, AKR1B1, HK1, IL2, MGAM, MMP1, MMP2, MMP9, SI, STAT3
Column: 103915.nxml-Table_1-Potential_targets

Paper: PMC12142183
